Paper: PMC12468840
Source: Rummagene, which extracts columns of genes from supplementary tables. Genes are given as human symbols even where the study used another organism, and not in the table's order.

Column: cimb-47-00717.nxml-Table_1-Gene_Name
Genes (7): BAX, BCL2, GCLC, GPX4, GSTM2, NQO1, TP53
